Paper: PMC7131892 (part 125 of 222)
Gene lists read by software from the paper's tables and supplementary files (Rummagene). Names were converted to human gene symbols, whatever the organism studied; row order is not kept.

Column: NIHMS1554664-supplement-Sup_DataSet_4.xlsx-GO_AD_FB-Unnamed_37
Genes (137): ABHD12, AEBP2, ALOX15, AP1AR, AP1M2, AP2A1, AP3S1, APPL1, ARID1A, ATP5PF, AXIN1, B4GALT6, BABAM2, BAG5, BAX, BBS2, BIK, BMPR2, CADM1, CADM4, CAMSAP3, CAND1, CDC42, CDKN2B, CFL1, CLIP1, CLTA, CNGB1, COMT, CORO2A, CRK, CTNNB1, CUL4A, CUL5, CXCR4, DENND1A, DGAT2, DNM2, DNMT3A, DPEP3, DPY30, EDN1, EPHA2, EPS15L1, EXOSC9, F2R, FBH1, FECH, FLOT2, FOXH1, GGT5, GOLPH3, GPER1, GPR35, GRHL1, GRIN2D, GSTZ1, GTF2H3, HARS1, HAVCR2, HES2, HNF1A, HSP90AA1, HSPA2, HYAL2, IFNB1, INPP5K, IPO11, ITCH, ITGA6, LAMB2, LGMN, LRRD1, LSM6, MAP2K4, MAPK3, MCAT, MDH2, MLPH, MYH14, NABP2, NF1, NFKB1, NKX2-1, NOD2, NSMCE3, NUP62, P2RX5, PDCD6, PHOSPHO1, PIK3CA, PTEN, RAMP1, RC3H1, RECK, RECQL5, RELA, RHOA, RNPEP, RPA1, RPL22L1, RPS3, RPSA, SDC4, SETD1A, SHFL, SLC16A14, SLC25A2, SLC35B4, SLC35D3, SLC52A1, SLMAP, SMAD4, SMC3, SORBS3, SPP1, SREBF1, SSH1, SUMO2, TNFAIP3, TNP1, TRADD, TRIM5, TRMT1, TUBE1, UBE2N, UBE4B, UBN1, UGT8, UNC5B, VDR, WDR81, WWC2, YTHDC1, ZC3H15, ZNF175, ZNF277

Column: NIHMS1554664-supplement-Sup_DataSet_4.xlsx-GO_AD_FB-Unnamed_38
Genes (134): ACSL1, ACTL6A, ADAM8, AGBL5, AGO2, AGT, AKAP9, ARF4, ARSB, ATAD2B, AXL, BAIAP2L2, BMP10, CACNA1S, CAV2, CCR10, CD34, CD40, CDK13, CHD4, CHL1, CHRNA3, CLASP1, CNGA1, CNPY2, COX6A2, CPNE6, CRYAB, CRYBA1, CSF1R, CYP1A1, DAG1, DDB2, DHX36, DHX9, E2F3, EFNA3, EFNA4-EFNA3, F2, FKBP1A, FSCB, GGT1, GSC, GTSE1, HDAC4, HMGB1, HNRNPH1, IL1B, IL6, INPP5K, INTS7, IRAG2, ITGA10, ITGA8, ITGAV, KCTD11, KEAP1, KHDRBS1, LAMP1, MEF2A, MIMS2, MLST8, MMS19, MTHFD1, MYO15A, NCAPG, NDC80, NEK7, NEUROG3, NFASC, NPEPPS, NR2C1, NUP153, OASL, P2RY6, PANX2, PCSK5, PDE6A, PIGG, PIK3CG, PLPP1, PMP2, POP4, PPIE, PRKAA1, PRKACA, PROP1, PRPF8, PYCARD, PYGO2, QARS1, RAB6A, RAPSN, RASGEF1B, RBM22, RC3H1, RPL5, RPL9, RXYLT1, SERPINF2, SETD1B, SIX4, SLC29A3, SLC2A11, SLC36A1, SLC51A, SLC6A4, SLK, SPAM1, SPTBN1, ST8SIA3, STXBP6, SUMO1, TAF6L, TBR1, TCF3, TERF2, TM7SF3, TNFSF13, TNP1, TP73, TRAK1, TRIB3, TRIP4, TRMT2A, TSC2, TUBA1B, UCHL3, WNK2, WNT1, XAF1, ZBTB16, ZC3HAV1, ZMPSTE24

Column: NIHMS1554664-supplement-Sup_DataSet_4.xlsx-GO_AD_FB-Unnamed_39
Genes (127): ADAMTS7, ADIPOQ, ANAPC11, AP1M2, AP3M1, ATXN1L, BAX, BFSP1, BIN1, C1QBP, CASP3, CAV1, CHD4, CHRNA4, CNTNAP3, COPS5, CSK, CSTA, CTNNA2, CTSK, CTTN, CYLD, DALRD3, DLG1, DNAJC7, DPP9, DUS4L, EED, ELAVL1, EPHA5, EXOSC6, F10, FA2H, FADD, FAP, FLNB, GAL, GALNT12, GAPDH, GBA1, GPNMB, GSS, GSX2, GTF3C5, HAUS1, HELLS, HNF1A, HNRNPF, HRK, HSPB1, IFNW1, ITGB1, JUN, KBTBD4, KCNJ10, KRT1, LDLRAP1, LEF1, MAGI3, MAPK7, MAPRE3, MARK2, MBD3, MCM3, MEF2A, MMP9, MT3, MYBPC3, MYH1, MYO1D, NCR1, NDUFS2, NFATC4, NIT2, NPBWR2, NRG4, OBSL1, OPRK1, P2RX7, PCNA, PDE6B, PELP1, PLXNB1, PPP1CA, PRKN, PRRT2, PRTN3, PTDSS2, REC8, RHOA, RIPK2, RNF212B, RPL39L, RPP40, RRAGA, RSAD2, SART1, SCAMP3, SCARB2, SCN3B, SFRP1, SHC2, SKIL, SLC16A9, SLC25A1, SLC35B4, SLC5A2, SLC7A10, SLIRP, SMARCB1, SMARCC2, SNAP25, STON1-GTF2A1L, TAL1, TBP, TP63, TRAF5, TTN, TUBG1, UBN1, VPS33A, WBP11, WDR82, WHRN, WIPF3, WNT1, ZMYM2

Column: NIHMS1554664-supplement-Sup_DataSet_4.xlsx-GO_AD_FB-Unnamed_40
Genes (124): ABHD12, ACAT1, ACKR3, AGT, AKT1, ALG5, ALOXE3, AP1S1, ARHGEF10L, ASCL1, ASPM, BACH2, BCL2L10, BIRC5, BLOC1S4, BLZF1, CALCOCO2, CBFB, CCKBR, CD34, CD58, CEACAM1, CHMP2A, CIITA, CIT, CNOT1, COG6, CRMP1, CST3, DCTN1, DESI2, DLAT, DMTN, DNMT3L, DOCK8, EPC1, ERC1, ERN1, FADD, FARSA, FGG, FIBP, GALR3, GATAD2B, GGTLC2, GSTP1, HAND1, HEY2, HLTF, IKBKB, IL1RN, IL7R, ITGA9, ITGB7, JUP, KLF2, KMT2D, LSM10, MAPK8IP1, MARCHF7, MAVS, MECOM, MEOX2, MMP9, MNT, MRAP2, MYC, MYH3, MYO3A, NCK1, NDUFV3, NETO1, NFE2, NHERF1, NOS1, OASL, OGG1, ORC3, OXT, P2RX7, PEDS1-UBE2V1, PER2, PFKP, PHLPP1, PLAAT3, PRKN, PROZ, PTCD1, PTGDS, PTPN11, RAC1, RAP2A, RASA1, RBBP4, RBPJ, RGS14, RNF8, RNPEPL1, RPL10L, RPTOR, RTEL1, SCT, SERPINB4, SET, SH2D4A, SIRT2, SLC27A4, SLC8B1, SLIT1, SNRPD3, SOCS5, SP1, SSH1, STARD9, TAF5, TBP, TCP1, TMEM204, TUBA3D, TUBGCP3, UBR5, USF1, VPS4A, WT1

Column: NIHMS1554664-supplement-Sup_DataSet_4.xlsx-GO_AD_FB-Unnamed_41
Genes (124): ACACB, ACTA2, ADIPOQ, AHCY, ALDH1A2, ALOX12B, AP3B1, ARHGAP35, ASCC3, ATP5F1A, BAIAP2, BIN1, BRAP, BRD4, CACYBP, CAD, CAPN10, CBL, CBX8, CCNE1, CDHR5, CDX1, CHRNB4, CLSTN1, CST3, CTNNB1, CYLD, DNA2, DNAJA1, DNM2, EFNA1, EFNB3, EGLN1, EPHA1, ERLIN1, F2, FCGR1A, FEM1B, FGA, FGFBP3, FNDC3A, FRG1, FSCN1, GSTZ1, HAT1, HDAC11, HELLS, HES5, HSD17B12, HTR2B, HVCN1, IL10, INS, INTS4, ITGAV, ITPKC, KASH5, KIFAP3, KLRK1, LDLR, MACROH2A1, MAP1LC3A, MAP4K4, MAPT, MAX, MFSD2A, MINDY1, MTF2, MTMR9, NEURL1, NF1, NOS1, NPC1, OLFM2, OMD, OMG, OPTN, OSBPL8, PCNT, PCSK9, PELI2, PIAS4, PICK1, PITX1, PIWIL1, PKM, PLCG2, PPA1, PRDM14, PRKCZ, PRPF39, PTPN11, PTPN6, RAB11FIP3, RAB14, RNASEL, RORA, RPL23, RPL27A, SERINC3, SERP1, SLC5A2, SLC9A1, SMARCC2, SREBF1, SRI, STING1, STRADB, STX6, STXBP1, TAOK3, TCF3, TFDP2, THBS3, TMEM190, TRDMT1, UQCRQ, USP45, VASP, VAV3, VPS13A, YAP1, YEATS4, ZNF502

Column: NIHMS1554664-supplement-Sup_DataSet_4.xlsx-GO_AD_FB-Unnamed_42
Genes (123): ACOD1, ACTN1, ACTR2, ADD2, ADIPOQ, AGO3, AGT, AKT1, ALOX12, AP4B1, APOE, APP, ARHGEF2, ATF2, B4GALT4, BCL9, BECN1, BLOC1S3, BRCA2, C1QBP, C1QTNF1, CCL19, CCR6, CD79A, CDHR1, CENPL, CERS4, CES1, CLIP3, COG3, CPO, CRISP1, CRTAM, CRYM, CXXC1, CYSTM1, DEDD2, DEFA1, DGKD, DHX29, DKK1, DNASE1, ELP4, EPB41L2, EPHA2, EPO, EXOC1, FGF9, GHRHR, GRIN2B, GSTP1, GTF2B, GTF3C6, HSBP1, HYAL2, IFNA21, IFNE, IZUMO1, KCNIP3, KCNN4, KIF5B, LGR4, LRRC32, LYPLA1, MAPK3, MAVS, MGST2, MICU2, MTHFD1, MYD88, MYH7, NCAN, NEDD4, NFATC3, NMT1, NSFL1C, NUP50, OBSL1, PAK1, PALM, PANX1, PITX2, PMAIP1, POLR2L, PRKG1, PRMT5, PTH1R, PTPN12, PTPN6, RACGAP1, RDH11, RELN, RINT1, RNF6, ROCK2, RPL13, SAP30, SART3, SERPINH1, SF3B2, SF3B3, SHARPIN, SLC16A5, SLC2A5, SLC4A10, SLC9A1, SPAG5, SPTSSB, STAMBP, SUB1, TARS3, TET2, TGFBR3, TPM1, TRIM28, TUBA4A, UCHL1, VAX1, VPS26B, WNT10B, XCL1, ZGPAT, ZNF335

Column: NIHMS1554664-supplement-Sup_DataSet_4.xlsx-GO_AD_FB-Unnamed_43
Genes (120): A1BG, ABI2, ADGRL1, AGBL3, ALDOA, ANXA2, APOA5, ATP2B1, ATP5F1C, AURKB, BCAN, BUD31, C20orf173, CACTIN, CALM3, CAMSAP3, CAPN10, CCDC91, CD34, CDC42, CERS1, CLEC12B, CORO1C, CPQ, DEDD, DEFB126, DGCR8, DHODH, DHX58, DLX1, DNMT1, DOCK4, DSP, DTL, DTX2, EEF2K, EMB, EPHB1, EPHB2, FAM20C, FMN1, FURIN, GNAO1, GPX1, GRIN2D, GSS, HBZ, HDAC4, HIP1, HMGA2, IARS1, ICAM1, IFIT1, IRF4, IRF8, IZUMO1, LILRB2, LYN, MAP3K5, MARK3, MAVS, MCCC1, MECOM, METTL4, MIOS, NAA60, NECTIN1, NECTIN4, NFE2L2, NUP188, NUP62, OPA1, PAK1, PARP1, PAXIP1, PDE4B, PDE4D, PDE5A, PIK3R1, PLCE1, PPARD, PRIM2, PRKCE, PUS3, RAB21, RAC1, RAD50, RBM27, RGS2, RNASEH2B, RPAIN, RPL38, RPS6KB1, S1PR1, SAP30L, SEC31A, SETMAR, SFPQ, SFRP1, SH3GLB1, SHANK1, SHANK3, SIRT6, SLC3A1, SMAD4, SMARCE1, SNX2, SOS1, SREBF1, TBC1D10A, TF, TMEM163, TRAF3, TRAF6, TRIM5, USP22, VRK3, WASHC5, XCL2, ZNF496

Column: NIHMS1554664-supplement-Sup_DataSet_4.xlsx-GO_AD_FB-Unnamed_44
Genes (113): ABI1, ABRAXAS2, ACTB, ACTN1, AHCY, ALKBH5, ANKRD1, AOPEP, AP1AR, AP4M1, APOA4, ARHGAP9, BSG, C1QL1, C1QTNF2, CACNG7, CCT5, CD5, CDC37, CDCA5, CDK5RAP2, CELF3, CENPK, CHD7, CHGA, CLTC, DDX5, DNMT3B, DYDC1, EDN1, EED, EGFR, ERBB2, FCRL2, FOXD1, GDAP1, GNB1, GRIA1, HCLS1, HDAC1, HIP1R, HSP90AB1, IFNA10, IRAK3, ITGB1, JPH4, KDM5A, KIF17, KNG1, LHB, LRP4, MACROH2A1, MAP3K4, MARS1, MARS2, MED13, MEF2A, MGAT3, MINDY2, NDUFV1, NETO2, NFASC, NFE2L2, NGF, NLRC5, NR5A2, OAS3, OPTN, PDGFRB, PIDD1, PKP3, PPP6R1, PTPN11, PTPRC, RAMP2, RGS3, RNASE1, RNASE10, RNMT, SALL2, SCARB1, SEC24B, SELP, SHANK2, SIRT4, SLC25A38, SLC2A5, SLIT2, SMPD4, SPAG6, SREBF1, ST18, SYDE1, SYN3, TERF1, TFR2, THAP1, THG1L, THRB, TIAM1, TP63, TRIOBP, TRPV4, TUBGCP3, TUBGCP6, UBE2G1, USF1, XCL1, XPR1, ZC3HC1, ZNF304, ZNF622, ZSWIM2

Column: NIHMS1554664-supplement-Sup_DataSet_4.xlsx-GO_AD_FB-Unnamed_45
Genes (109): A4GALT, ABI2, ACSL3, ADGRB3, AMH, ANKRD54, APPL1, ARID5B, ARL6IP5, AXL, BCAS2, BEND3, BTBD3, C1QTNF3, CARD8, CARD9, CASQ2, CCDC181, CD93, CGA, CREB1, CTCF, CTNNA3, CXCR2, DDX5, DHRS9, DNAJA1, DONSON, DYNC1I2, EGFR, EPN2, EXOSC2, FDXACB1, FKBP1A, GATAD2A, GIT2, GLDN, GLRX, GRIK5, GSR, H3-3B, HAUS2, HEG1, HLF, HOMER2, IRF8, JAK3, KRT17, MAP3K4, MAPK6, MEPCE, METTL14, MINDY3, NACC2, NCK1, NDUFS5, NFE2, NIBAN2, NKX3-1, NLRC4, OAS2, OSGEP, PAK1, PIK3R1, PKP1, PLK1, PPARG, PTGES3, RBBP4, RGS14, RPA1, RPL4, RPRD2, RXFP2, SEMA3C, SERINC5, SERPINE1, SFPQ, SH2D5, SH3BP5, SHISA2, SIRT1, SLC22A13, SLC8A3, SMC4, SORL1, SPARCL1, SPINK2, SQSTM1, TGFB1, THBD, TNFSF15, TP53, TP63, TRAF4, TREM2, TRMT1L, TRPM7, TSG101, TULP1, TXK, TYRO3, UBASH3B, UBE3A, USP6, VPS33A, XCL1, XCL2, XYLT1

Column: NIHMS1554664-supplement-Sup_DataSet_4.xlsx-GO_AD_FB-Unnamed_46
Genes (111): ACSBG1, ACTB, ACTL6B, ADAMTS1, ADCYAP1, ANKRD1, ANKRD7, APOA2, ARC, ARFGEF2, ATP5F1C, ATP5ME, BAX, BCAM, BCL10, BMAL1, C1QTNF2, CA2, CAPN3, CAV1, CAV3, CCDC136, CD68, CDC42, CHD5, CKM, CLTC, CNN3, CRK, DAB2IP, DBF4B, DLG1, DRD2, DSPP, DTX1, DYDC2, EPB41L4A, EPHA7, ESR1, F2, FKBP1B, FOXA3, GAS6, GBP2, GGTLC1, GOLGA2, GPATCH2, H3-3A, HJURP, HSP90AB1, ICAM1, ICE1, IFITM3, IFNA1, ING2, ITGB8, JAK2, KALRN, KERA, KHDRBS3, KLF1, LTA4H, MAP2, MAPK8, MARK2, MPDU1, MPP4, MUL1, MXI1, MYLK2, NCAM1, NEDD1, NR5A2, NUP50, PARVA, PHOX2B, PIK3R2, PMAIP1, POLG2, POLR2A, POLR3G, PRKCA, PTGS2, RAMP1, RAP1GAP, RBBP4, RIDA, RPLP2, SCAMP2, SCN4B, SEMA5A, SETD3, SETD6, SIVA1, SLC16A13, SLC2A13, SLC43A1, SNCA, SPINK5, TACR2, TEK, TNFRSF21, TNNC1, TOB1, TRMT13, TRPM3, TTC28, TTN, UFSP2, USP29, ZBTB17

Column: NIHMS1554664-supplement-Sup_DataSet_4.xlsx-GO_AD_FB-Unnamed_47
Genes (110): AAAS, ABAT, ABI3BP, ACTR3, ADGRB3, ARPC1B, ARRB2, BBS2, BMPR2, CAMK2G, CAT, CAV3, CDK9, DAD1, DNAL1, DNM1L, DPY30, ECM1, EDNRA, ELL, ERH, FEZF2, FURIN, FZD3, GATC, GCDH, GNRH1, H2AZ1, HOXD10, HPX, IFNA7, IFNAR1, INTS1, IRF7, ITGA1, ITGB1, JAK2, KIF22, KMT2A, LRIT3, LRRK1, LSM11, MAGI2, MAP3K20, MBD2, MBP, MDM2, MMACHC, MOCS3, MYF6, MYL9, MYOF, NAMPT, NELFA, NFKB2, NOG, NRG1, NUDT1, NUFIP1, PAK1, PCDHB6, PCSK6, PCSK9, PHF13, PIAS2, PIH1D1, PLXNC1, PPARGC1A, PPIF, PRDX3, PRL, PTK2B, PTPN22, PVR, QKI, RAB10, RANBP1, RNF31, RPA2, RPL35A, RPS3, RUSC1, SCYL1, SELENOK, SENP2, SIGLEC9, SIN3A, SIRT1, SIRT6, SKAP1, SLC5A5, SLC7A11, SLCO2A1, SOX9, SRI, TAF12, TCF3, TFAP4, TFR2, TNFSF12, TNKS, TOE1, TP53, UCHL1, UQCRFS1, USP33, USPL1, VAV2, WAC, ZC3H12A

Column: NIHMS1554664-supplement-Sup_DataSet_4.xlsx-GO_AD_FB-Unnamed_48
Genes (107): AARS2, ABL1, ADAM11, ADAM19, ADAMTSL4, ADRA1A, AJAP1, AMBP, AP2M1, ASAP1, ASH1L, ATG16L1, ATM, ATP8B3, AURKB, BIRC2, CAPN3, CCDC93, CD59, CDC5L, CDKN2A, CHP1, CREB1, CREBZF, CSNK1D, DDR2, DNM2, EDN1, EGFR, EPS8, ERN2, FBL, FCGR1A, FGFR1, FURIN, FZD1, GALNT15, GMFG, GPER1, GPR15, HINT1, HOXA9, HP1BP3, HPN, HSD17B1, HSPH1, IFNA14, IFNA5, INTS8, IRS2, ITGAV, ITGB3, JADE1, JAK2, JAM3, KIF3B, KLHL17, KPTN, LGALS8, LRPPRC, LYN, MAP2, MAPK1, MET, MMP14, MYF5, NFYB, NOG, NSFL1C, NSMCE2, NUP188, OGN, OTUB1, OXT, PCCB, PCDH12, PIK3CA, PITX2, PTGES3, RAC1, RELA, RFC4, RGS17, RGS5, RPL14, RXFP2, SEMA4D, SIX3, SLC25A27, SLC2A13, SLC51B, SLC7A7, TDG, TET3, TF, TGFB1, TGFBR1, TMEM43, TNFSF12-TNFSF13, TNP1, TRIB2, TUBGCP2, UQCRH, USP30, VPS53, WDR82, WNT3A

Column: NIHMS1554664-supplement-Sup_DataSet_4.xlsx-GO_AD_FB-Unnamed_49
Genes (106): ABI2, AKR1C4, APP, ARPC5, ATP5MK, AZGP1, B4GALT1, BRCA2, CARD10, CCR2, CDC25C, CEP131, CHCHD3, CHD3, CHMP4B, CKB, CNTF, CPA2, CPNE3, CTNNAL1, CTSS, CXADR, DGKQ, DTX1, EDN1, EDNRA, ENG, ENTR1, EPHB2, ESRRB, ETHE1, FGG, FLRT2, FSCN3, GATA3, GBP3, GBP5, GFAP, GNAQ, GRIN2B, GTF2A1, H3-4, HMGA2, HMOX1, HOMER1, IFNA13, IFNA16, ITGA8, KMT2D, LAMTOR4, LILRB2, MACF1, MADD, MALT1, MAPK14, MAPKAPK5, MARCHF6, NACA, NFYB, NOC2L, PAN2, PHGDH, PIAS2, PICALM, PID1, PPARGC1A, PRKAR2A, PSEN1, RAB3D, RAMP1, RB1, RFX3, RLN2, RPL37A, RPP40, RWDD1, SCAP, SCGB1A1, SCTR, SEC24D, SEPTIN1, SETD1A, SH2D3C, SH3GLB1, SIRT1, SLBP, SLC1A7, SMARCA4, SREBF1, ST3GAL4, STAMBP, STK39, TAF1L, TET1, TEX101, TNNC2, TNNI1, TUBB2B, UBA5, UBN1, UCN3, USP15, VAPB, VAV1, VPS26B, WDR5

Column: NIHMS1554664-supplement-Sup_DataSet_4.xlsx-GO_AD_FB-Unnamed_50
Genes (104): ABITRAM, ABL1, ACADL, ACE, ACTR2, AEBP2, AGXT, APP, APPL1, ARNT, ARRB2, ATF1, ATM, B4GALT1, BMPR1A, C1QBP, CA9, CACNA1A, CATSPERB, CBLL1, CCT2, CD3E, CDC34, CEBPB, CFHR2, CRK, CXCR4, CYLD, DBF4B, DCTPP1, DERL3, DPYSL2, E2F6, E2F7, EML2, FGF3, FOXH1, FXYD7, GADD45B, GBP1, GBP5, GOLPH3L, HAT1, HDAC3, HOXB5, HR, HSH2D, HSPG2, IFNA17, IFNG, ITGB1, ITM2B, JAK2, KATNAL1, KCNA1, KCTD17, KLHL10, LARGE1, LHX8, LYN, MAP3K13, MICAL1, MTMR2, MX1, MYO1B, MYOG, NCK1, NDUFA11, NEBL, NOTCH3, NR3C1, P2RX7, PCOLCE2, PCSK4, PDHX, PGR, PLA2R1, PLEKHA1, PLOD3, PML, PPP3CB, RAPGEF3, RBM24, RCC1, RET, RNASEL, RPL12, SCLT1, SET, SLC25A27, SLC6A20, SMAD7, SMARCA2, SNAP25, SNAPC4, SNCA, SOX9, SUN2, TCF7, TNFRSF14, TRMT5, TUBG1, USP37, ZNF335

Column: NIHMS1554664-supplement-Sup_DataSet_4.xlsx-GO_AD_FB-Unnamed_51
Genes (102): ABI1, ACHE, ADAM20, AMFR, AP1AR, AP3S2, APP, ASRGL1, BAHD1, BCL10, BMPR1A, BMPR2, BRAF, CDC25A, CDH23, CDHR2, CDKN1B, CDT1, CEBPG, CEP97, CHI3L1, CHRNE, COX8A, CRKL, CTR9, DLG5, DMPK, DSE, DTL, DYDC1, DYNLT1, EDN1, EZH2, F11R, FMO2, FXYD6-FXYD2, GATA3, GTF2F1, HAAO, HCST, HELLS, HIF1A, IFNA4, IFNAR2, ITGA2, KIF3C, KLC1, LYRM1, MAPK1, MARCHF1, MARS1, MEF2C, MIS18BP1, MRPL44, MUC4, MYD88, NFYB, NOS1, NSF, NUP62, OSGEPL1, PDIA3, PECR, PHB1, PID1, PIK3R1, PLS1, POPDC1, PRM2, PTPN6, RAMP3, RANBP1, RANGAP1, RBPJ, REST, RFX3, RPL23A, RTN4, SERINC5, SF3A1, SHOC2, SLC26A6, SLC39A10, SMARCB1, SMURF2, SORL1, SRCAP, STAT3, STT3A, TAL1, TNFAIP3, TP53, TRIP6, TTN, UBE3A, UQCRQ, USP44, VANGL2, VILL, VPS13C, ZNF217, ZYX

Column: NIHMS1554664-supplement-Sup_DataSet_4.xlsx-GO_AD_FB-Unnamed_52
Genes (100): ACTA2, ADAR, ADD2, APPL1, ARL2BP, BARHL2, BAX, BECN1, BMP10, BPTF, BRMS1, BST1, CALCA, CASS4, CCR5, CCT4, CENPL, CHEK2, CHIT1, CNTN2, COG3, CPA3, CPT1A, DAB2IP, EFNA1, ENO1, ENPP3, FEN1, FGF8, FOXP1, FXYD1, GSTP1, GTPBP3, HAUS6, HHEX, HMGCR, HPS4, ICAM1, ICE1, JAK1, JMJD1C, LDLRAP1, LIFR, MAP1S, MAPK1, MAPRE3, MEF2C, MIF, MMS19, MTF2, MTMR4, NFE2, NPC2, NTSR1, OBSL1, P2RX6, PGR, PHB1, PIGR, PLCG1, PRKAG3, PRMT6, PTGS1, RASAL1, RBSN, RDH8, RELA, RELL2, RERE, RGS20, RNASEH2B, RPL10A, RUSC1, SIX4, SLC10A5, SLC40A1, SLC45A3, SLC7A13, SMARCD3, SNX20, SOX9, SPOPL, SYT6, TAB1, TANK, TCF15, TENM2, TERT, TFIP11, TIMM22, TLN1, TNNT1, TOPAZ1, TRDMT1, TUBGCP3, TYSND1, UNCX, USP6NL, UST, WNT3A

Column: NIHMS1554664-supplement-Sup_DataSet_4.xlsx-GO_AD_FB-Unnamed_53
Genes (98): ADAM10, ADAM30, ADGRV1, ASB15, ATOH1, AURKC, BIRC2, BIRC7, BRAF, CAVIN1, CCND1, CDKN2A, CHRNA3, COPG2, COX5A, CSPG5, CTSB, CYP26A1, CYP27B1, DLG1, DNM1L, DOCK5, DYNC1H1, ELMO1, EPHA4, EXOC4, FOLR1, FOXP1, FSCN1, FTSJ3, GCAT, GNS, GPAM, GPLD1, GRSF1, GSK3B, H3-3B, HAMP, HMOX1, ICAM2, IL23R, ITGA5, JAK1, KAT6A, KDM3A, KMT2B, LRP2, MAX, MECR, MED1, METAP1, METTL3, MGA, MIEF1, MLIP, MMP16, MUL1, MYH2, NCOA1, NFKBIA, OPRL1, OXT, PAXIP1, PIK3C2B, PITX2, PLA2G2F, PNPT1, POLD4, PSMC3, PTK2, REST, RGS10, RPLP0, RPS6KB1, S100A7A, SETDB1, SLC2A4RG, SLC5A11, SLC5A8, SLC6A5, SSTR1, ST6GALNAC4, STOX1, SUN2, TBL1XR1, TBX6, TGOLN2, TIMP4, TRIM17, TUBB2A, TUBGCP6, UBE2N, USP20, WDR47, WDR81, WNT5A, YWHAG, ZRANB3

Column: NIHMS1554664-supplement-Sup_DataSet_4.xlsx-GO_AD_FB-Unnamed_54
Genes (96): ABCD3, ADM, AFP, APEH, ATAD5, ATF4, ATM, BMP7, CACUL1, CAD, CBL, CCDC69, CCNT2, CD8B, CKAP4, CLDN1, CTNNB1, CYLD, DBR1, DDX17, DLG1, DPM2, DSTN, EDN2, ELP3, EYA3, EZH1, FGF18, FHL2, GBP2, GBX2, GIP, GPER1, GSK3A, GZF1, HSF1, HSP90AB1, IFNA8, IGF1R, IL1RAP, IVL, KAT2A, LLGL1, LPCAT3, MAP1A, MAX, MMP14, MYPN, NASP, NFE2L2, NOAZFP, NRIP1, NUBP1, OGG1, P2RX7, PINK1, PITPNA, POLR2L, PPIB, PPP1R9B, PRM2, PRR5L, PTPN23, PTPN6, PTPRO, RANGAP1, RASSF2, RELA, RPL17, SCLT1, SDC2, SIRT1, SLC38A1, SLC43A2, SLC45A3, SLC9A1, SLCO1B3-SLCO1B7, SMYD1, SPAG8, STAT1, STXBP4, SUZ12, SYNJ1, TAB1, TBX20, TCF7L2, TDRD3, TFAP2C, TTBK2, TUBB2B, UHRF2, UQCR10, USP8, ZBTB7B, ZP4, ZW10

Column: NIHMS1554664-supplement-Sup_DataSet_4.xlsx-GO_AD_FB-Unnamed_55
Genes (95): AACS, ABI2, ABL1, ACAN, ADAMTS4, AGT, AIF1L, ANP32B, AP1G1, APOA1, ATAD2, ATF5, AXIN1, BCL9, BMP5, CBY1, CCAR2, CDT1, CEP126, CHEK1, CHEK2, CLU, CNOT6L, CNR1, COL19A1, COPS4, CPA6, DCST1, DNMT3B, ENDOU, EP300, FURIN, GBP4, GGT1, GJA1, GJC3, GZMB, HAUS3, HELB, HK2, HMOX2, ICAM1, ICAM3, IHH, IL1R2, ITGA2, JUND, KIF1C, KRT1, MAPRE3, MIEF2, MT3, MTA1, NAA60, NCK1, NCOA1, NDUFA12, NHERF1, NSMCE2, PARK7, PIK3CG, POLR2A, PPP1R9B, PRKCA, RAC1, RAE1, RBPJ, RFX2, SERINC1, SLC35D1, SLC3A2, SLC5A11, SLC9A1, SMAD3, SMARCA4, SMARCC1, SNX31, SORT1, SUPT6H, TAF7, TCF4, TET1, THUMPD3, TIAM1, TRAF4, TRAT1, TRPC6, TRPV5, TUBGCP4, UBASH3B, VPS11, WNT5A, YES1, ZAP70, ZNF675

Column: NIHMS1554664-supplement-Sup_DataSet_4.xlsx-GO_AD_FB-Unnamed_56
Genes (96): ABCE1, ACTR2, ADAM9, ADCY3, AGBL2, AGRP, ALDH5A1, AMFR, ANPEP, AP1G1, ATF4, ATXN7L3, BAX, C1QTNF3, CAPZB, CDK5R1, CEMIP, CHRNA10, CHST2, CHUK, CNTNAP2, COL3A1, COXFA4L2, CTH, CTNNB1, CYP2D6, DNM1L, ECT2, ELOVL4, ELP2, FAF1, FERMT1, GALNT6, GIP, HDAC1, HMGCS1, HNRNPA2B1, HP1BP3, HTR2B, ICAM1, IFT20, IL1R1, INTS5, ITGA6, ITGB6, KCNK2, KDM2B, KIF13A, KIF4B, KNL1, LEMD3, LTO1, MACF1, MAP1S, MCOLN1, MEF2D, METAP1, MNDA, MORF4L1, MRNIP, MTPN, MYO1D, NHERF1, NPEPPS, NR4A2, NRG1, NSD2, PAG1, PARN, PITPNM1, POLDIP3, PPP4R2, PRIM1, PSMB7, PYCARD, RAC3, RBBP4, RNF111, RPS6KA5, RUVBL2, SERINC2, SH3GLB1, SIN3A, SLC2A6, SVIP, TAF4, TNN, TRIB3, TRIM6, UCHL1, USP8, VCAM1, VDR, VTI1B, WASF2, WDR20

Column: NIHMS1554664-supplement-Sup_DataSet_4.xlsx-GO_AD_FB-Unnamed_57
Genes (96): ADAM10, ADD1, ALPI, ANTXR1, ARHGAP17, ARL6IP1, AURKA, AXL, B4GALT2, BRAF, CAMSAP1, CAV1, CENPO, CHMP1B, CHMP4B, COX5A, CTLA4, CTSC, CXCR4, DPY30, EPHX2, EPO, FADD, FAP, FGF19, FGF9, FOXC2, FRMD6, FUS, GPER1, H3-4, HK2, HOXD13, ITGA4, LGI4, MAK, MAP1A, MAP2K7, MAPT, MOB1A, MTO1, NCF1, NCOR2, NLRC4, NOB1, NOX4, NPFFR1, OPRK1, PACSIN2, PADI2, PIWIL1, PLEKHF2, PMM2, POT1, PPARD, PPM1A, PRDM4, PSMA6, PTPN11, RAB6A, RANBP1, RHBDD3, RIPK2, ROBO1, RRAGA, RYR2, SDC3, SERPINE2, SHOX2, SKI, SLC30A4, SLC30A8, SMAD5, SNAP23, SORL1, SP1, SPG7, SUMO1, TAOK2, TBX5, TCF21, TCP1, TEPSIN, TFAP4, TPP1, TRIM28, TRPC3, TRPV4, UBA52, USP3, VIL1, VNN1, WDR5, WNT10B, ZNF385A, ZNF830

Column: NIHMS1554664-supplement-Sup_DataSet_4.xlsx-GO_AD_FB-Unnamed_58
Genes (90): AKR1A1, ANPEP, ARHGAP35, ARID1A, ARL3, ASAP1, AURKA, BYSL, C15orf62, CASP3, CDK1, CIART, CLIP1, CLTB, CLVS1, CRK, DAB2IP, DCLK2, DNAJC13, DSP, EGR1, ELAC1, ELL3, ELMOD3, EPHB3, FKBP1A, GLRX3, GNAQ, H3-3A, HDAC2, HIP1, HMGA2, HTRA2, INPP5D, IRF2, JUND, KPNA3, LDB1, LIAS, LRRC15, MED18, NAT10, NDUFS2, NDUFS3, NFKBIA, NMUR2, NT5C3A, OXCT1, PADI2, PAEP, PDCD7, PDGFB, PDGFRB, PHB1, PPP6R3, PRMT8, PSEN1, RABEP2, RNF8, RPL26, RPSA, RTEL1, RTN4, SFRP1, SIRT7, SLC25A22, SLC2A6, SLC45A1, SMARCB1, SMARCC2, SOX9, ST6GAL2, STXBP4, SUZ12, TAB1, TARBP2, TFAP4, TOM1L1, TOP2B, TPM1, TPX2, TRPA1, TRPM7, TUFM, USP21, VAV2, VNN2, WNT4, ZFPM2, ZMYND8

Column: NIHMS1554664-supplement-Sup_DataSet_4.xlsx-GO_AD_FB-Unnamed_59
Genes (90): ACSL3, ACTA1, ADAM21, AP1AR, AP2A2, APOA1, ARHGAP28, ATP5PO, B2M, B4GALT6, BAHD1, BATF3, BZW1, C1QTNF1, CD40, CDK1, CEACAM1, CEP55, CHID1, CLIC5, CSRNP2, DHPS, EPHA4, ESR1, EXOC2, FGF19, FLNC, GATA5, GATAD2A, GBGT1, GHR, GINS2, GPR84, GRIA1, GRIN3B, GSS, H2AZ1, HAUS1, HOXB13, HP1BP3, HVCN1, ID2, ISG20L2, ITGA5, JAK2, KCNJ10, KIF9, LRPAP1, MAPK1, MAPK3, MINDY1, MSX1, MTMR4, MYH10, MYOG, NAALADL1, NAE1, NKX6-1, NOP2, NUTF2, OTP, PEA15, PER1, PHF5A, POU4F3, PPARG, REST, RGS14, S1PR1, SEC24C, SHH, SKAP1, SLC39A14, SOX10, SPTBN4, STIM1, STK3, SWAP70, TBX5, TCF21, TM9SF4, TRAK1, TRIM56, TRMO, UNC13B, VAMP2, VDAC1, WNT5A, ZNF16, ZNF335

Column: NIHMS1554664-supplement-Sup_DataSet_4.xlsx-GO_AD_FB-Unnamed_60
Genes (89): ABHD2, ABRAXAS1, ACADL, AKR1B1, ALKBH8, ANK2, AP3S1, ARL2BP, ARL8B, B4GALT4, BMP7, BRD1, CDAN1, CDKN1B, CHD7, CHRNB4, COBLL1, CRISP1, DAG1, DDX17, DEFA5, DIS3L2, DMPK, DYNLL1, ECT2, EPHA10, ERBB4, ESR1, EVPL, FKBP1A, GCNT1, GPAM, GREM1, HAT1, HNF4A, HPS4, IFNB1, IGF1R, IKZF5, IRF1, KIF5B, KMT2D, KPTN, LIPE, LNPEP, MACROH2A1, MAP4K1, MAPK1, MAPKAPK2, MED10, METAP1D, MRAP, MTBP, MVB12A, MYO1B, NCOA6, NDUFS3, NF2, NFATC1, NPR2, NXNL1, P2RX1, PODN, PRKCI, PTGIS, RAD17, RCC1, RET, RPA1, SCAMP2, SERPINF2, SLC17A8, SLC27A2, SLC45A1, SLC9A1, SPIRE2, SQSTM1, ST8SIA6, STX4, SUMO1, TCP10L, TGFB2, TNFAIP3, TOMM40L, TRPM1, TWIST1, UBE2I, USP53, WDR48

Column: NIHMS1554664-supplement-Sup_DataSet_4.xlsx-GO_AD_FB-Unnamed_61
Genes (86): ABITRAM, ACTG1, ACTL7B, AJUBA, AKT1, ARG1, ARPIN-AP3S2, ASB16, B3GAT3, BBC3, BMI1, BNIP3L, CACYBP, CCBE1, CCR7, CD300A, CD34, CEBPE, CLDN6, CNTFR, CSK, DEFA4, DIPK2A, DNM2, DOP1B, ERC1, ERO1B, FADD, GATA2, GNAI2, GPR27, H3-3B, HEG1, HRH4, IL1B, INSIG2, ISG20, ISLR2, ITGAX, KIF16B, KMT2B, LIAS, LVRN, MAML1, MAPK14, MED6, MINDY3, MIS18BP1, MORC1, MYH7, MYO18A, NAE1, NMD3, NOD1, OLFM3, OXT, PEA15, PICK1, PNLDC1, PRKCB, PRLR, PYHIN1, RPS6KB1, RUVBL2, SDC1, SH3BP1, SH3GL1, SH3GLB1, SIRT1, SLC2A2, SLC36A4, SMAD7, SMC6, SNW1, SPACA3, SPAG8, SPTBN4, TCF20, TFAP4, THUMPD2, TOPAZ1, TP53, TPO, TRIM8, TSC2, UFM1

Column: NIHMS1554664-supplement-Sup_DataSet_4.xlsx-GO_AD_FB-Unnamed_62
Genes (85): ACTN4, ADD3, ANPEP, AP4M1, APC2, ARC, ARID1A, BDKRB2, BECN1, BIRC5, BMAL1, BTAF1, CAPN3, CBLC, CDK7, CHMP1A, CHMP2B, COL14A1, COPG1, CRK, CRY2, DEFA6, DHCR24, DHX36, DMPK, DTX3L, E2F1, EDN2, EFNA5, EGR2, EP300, FKTN, FMOD, GNG7, GOLPH3L, GRIA2, GSX2, H3C13, HEMK1, HIF1A, HNRNPC, HSD17B2, HSP90AA1, IGLL1, INPP5D, ITGB3BP, JAK1, JAK2, LACRT, LACTB2, MGAT5, MIEF1, MYD88, NUSAP1, P2RX6, PCNT, PCYOX1, PFKL, PHACTR1, PIP5K1A, PRKCI, RAB11A, RAB43, RGCC, RNPEP, SGCA, SH2B1, SIN3A, SIVA1, SLC25A18, SMAD4, SSB, STC2, TAL1, TCAP, TEK, TERF2, TERT, TGFB1, TRIM32, TRIOBP, TRPS1, UBE2C, USP12, WDFY3

Column: NIHMS1554664-supplement-Sup_DataSet_4.xlsx-GO_AD_FB-Unnamed_63
Genes (84): ACOD1, ADAM15, AMBP, ANP32E, AP2A2, AP4M1, APOBEC3F, APOC1, ARPC1B, ATP1A3, AXL, BBS2, BIRC6, CCNH, CEMIP, CHST3, COL16A1, COL3A1, CPN2, CREB1, CRTAC1, CSF1R, DDX54, DEFB1, DYDC1, ELAC1, ELF1, EPHB4, F2, FABP5, FOXC2, FZR1, GCG, GSTM4, HAX1, HSCB, HSD17B14, HTR2B, INA, KCTD17, LGALS9, MAP1LC3A, MBD2, MRNIP, MYL6, NECTIN2, NFASC, NFE2L2, NLN, NUDC, NUS1, PACSIN2, PARP14, PCNA, PDGFA, PRKCD, PTK2B, PTPN11, PTPN2, PTPRC, PYHIN1, RAC3, RANGRF, RCC2, RPP30, RXRA, SERINC4, SLC2A2, SLC2A5, SLC52A2, SNW1, SNX3, SOX10, SRSF5, TBX15, TCF21, TOP2A, TOPBP1, TUBGCP4, UBAP2L, UBR5, UMPS, VPS54, ZUP1

Column: NIHMS1554664-supplement-Sup_DataSet_4.xlsx-GO_AD_FB-Unnamed_64
Genes (85): ACHE, ACSS2, ADAM12, ADGRG1, AGO1, AMD1, ANK3, AP2A1, AP2A2, APOC2, ATP8B3, BAMBI, CBY1, CCDC66, CENPC, CHRNA2, CLOCK, CST2, DBF4B, DDX17, DHODH, DPY19L4, DUS3L, ERCC5, FCGR2A, FGG, FZD2, FZD6, GHR, GOLGA4, GRIN2D, GZMB, H1-0, H3-3B, HAUS4, IL12RB2, IRF5, KDM3A, KIF18A, LALBA, LAMP1, LHFPL2, LRPPRC, MAP1S, MAPK15, METTL8, NCOA3, NKX6-1, NMU, NOCT, OTULIN, PARK7, PDE12, PGPEP1L, PIK3R1, PKD2, PPIC, PPM1D, PRNP, PTK2, PTPN11, RAB10, RAPGEF1, RNF168, SENP2, SLC10A2, SLC2A1, SLC36A3, SLF1, SOX1, STXBP4, TFCP2L1, TGFB1, TGFB2, TMEM144, TNPO2, TRADD, TRIM6, TRPC6, UBR5, VPS33B, YY1, ZC3H14, ZFPM1, ZFYVE21

Column: NIHMS1554664-supplement-Sup_DataSet_4.xlsx-GO_AD_FB-Unnamed_65
Genes (83): ACIN1, ACSL3, ADAP2, ADCY7, AGBL4, ATP13A1, BICD1, BNIP3L, CD14, CEBPB, CNTN2, COPB2, CSF1R, CTTN, CTU1, DDHD1, DOCK1, EGFR, EIF2AK4, ERCC5, FGA, FLG2, FUT6, FZD2, GNAS, GOLGA7, GPCPD1, GSK3B, HDAC2, HIP1R, HMGCR, HMOX1, HOMER2, HSP90AB1, ICMT, IGFBP2, ITGA1, KIF11, LAMA5, MAPK3, MAPK8, MBD3L1, MED1, MMRN2, MOAP1, MZF1, NASP, NEK10, NEK2, NKX2-1, NOP53, NPM1, NR1H2, PLA2G4A, PLCE1, PLXNB1, PMEPA1, PPARGC1A, PRKCB, PTPN2, RAMP3, RGS6, RNF139, RPP38, SCRIB, SHPRH, SLC36A2, SPIDR, SPINK7, SRC, STX1A, TAF5L, TEKT2, TERT, TICAM2, TLL2, TNFRSF4, TNFSF10, TRIP11, TSPO, UCHL1, UMOD, VASP

Column: NIHMS1554664-supplement-Sup_DataSet_4.xlsx-GO_AD_FB-Unnamed_66
Genes (83): ACADM, ACLY, ACR, ACTL6A, ACVR2A, ANK3, AP3M1, APEX1, ARL3, B3GNT7, BEND3, CADM4, CALCA, CD55, CENPF, CFL1, CHD5, CHPF, CKB, CNTFR, CYLD, DKK1, DPYSL2, DRD1, DSP, ENKUR, EPS15, FABP5, FBH1, FLRT2, GBP6, GLRA1, GPI, HIF1A, HMGN2, HPCA, IGFBP5, IL18, IL20RB, ILF3, ITGAV, JAK2, KCTD17, LSM10, MED4, NOG, ORC3, PAN3, PDCD5, PIK3CG, PPID, PRKN, PRNP, PTGDR2, RAB4B, RBCK1, S100A8, SCGB2A1, SDC2, SETD2, SETD6, SIPA1L1, SIX1, SLC6A9, SLC8B1, SMARCB1, SPRED1, STAT1, SYNE1, TEX101, TLK2, TMEM176B, TNPO2, TOPBP1, TP53INP1, TPRKB, TRIP11, TUBA3E, USP43, VEGFB, VIL1, WASHC5, XPNPEP3

Column: NIHMS1554664-supplement-Sup_DataSet_4.xlsx-GO_AD_FB-Unnamed_67
Genes (81): ABL1, ACVR1C, AKT2, ANKRD2, APBB1, APEX1, ASH1L, BST2, CAV1, CDC25A, CDKN2A, CHMP5, CLSTN1, CNOT1, CUL5, DDX17, DOCK4, DPP4, DUSP3, EP300, FGF2, FZD4, GAS2L1, GATA4, GJA1, GLMN, GRK6, GSTP1, HIVEP3, HMGN1, HOOK2, ILF2, INHBA, IRF3, KIF14, KIF21A, LGALS3, LMBRD1, MALT1, MME, MMP9, MTRR, MUC15, MYH8, MYL2, MYOG, NET1, NEUROG1, NFATC4, NTRK1, NUSAP1, OTUD6B, PATZ1, PIK3R2, PIP4K2A, PLA2G2D, POMZP3, PRKAB2, PYCARD, RBFOX2, RET, ROBO2, SCN10A, SHMT2, SIRT4, SLC6A17, SOCS3, SORBS2, SPIN1, ST3GAL2, STRN, STXBP4, SUZ12, TBX1, TGFB1, TRMT10A, TSEN2, USP7, VTI1A, WDR77, XPA

Column: NIHMS1554664-supplement-Sup_DataSet_4.xlsx-GO_AD_FB-Unnamed_68
Genes (81): ADD1, ASAP1, ASH1L, B4GALT3, BIRC5, CBY1, CDK5R1, CENPO, CEP170B, CLIP3, CNGA1, CNTRL, CR1, CYLC2, DCHS1, DNAJB6, DOK3, DPP4, EP300, EPHB2, FARS2, FBXL2, FGFRL1, FOXC2, HES5, HSPB1, HVCN1, IFITM2, INHA, IRF4, ITSN1, KCNA1, KCNQ5, MAPK10, MAPK7, MAPRE1, MAPRE3, MAPT, MED1, MLC1, MTA2, MTHFD1L, MUC17, MX2, MYH10, NHERF4, NKX3-1, NR5A1, NRN1, NRP1, OTUB1, PLCB1, PODXL, PON3, POTEE, PRKAA1, PRKCB, PRNP, PRPF6, RGS2, RITA1, RXRA, SGK3, SHFL, SLC25A29, SLC35B3, SLC50A1, SLFN13, SMG7, SOX11, SRP54, STOX1, SYT8, TFR2, TGOLN2, TNKS2, TNRC18, TRAF2, TRPC3, USP25, XBP1

Column: NIHMS1554664-supplement-Sup_DataSet_4.xlsx-GO_AD_FB-Unnamed_69
Genes (79): ANGPT1, ARHGEF28, ASPSCR1, BBC3, BMP2, BTBD8, C12orf57, CABYR, CATSPERB, CDK10, CDKAL1, CLDN9, CNOT8, CPNE3, CST6, CXCL9, CYP3A5, DNA2, DOCK9, EP300, EPB41, EPB42, FADS2, FOXP2, GLI3, GMEB2, GOLGA7, GTF2B, HIPK3, HIRIP3, HNF4A, IFITM1, IST1, KATNB1, KLHL22, LIMK1, LTBP4, LVRN, MBD3L3, MEA1, MFNG, MGAT4B, MT1G, MUC3A, MYBPH, MYH6, MYO1B, NANOS1, NR1H2, NUDT16, P4HA1, PAK2, PATL1, PAWR, PDCD6, PLK1, PNN, PRDM2, RAB4B, RCAN3, RGCC, RIPK2, RNF34, RNF43, SHANK3, SIX3, SLC2A1, SMARCA4, ST3GAL3, STEAP2, TAF8, TCL1A, TRAF3, UBE2V2, USP16, USP18, VPS4B, YWHAE, ZP1

Column: NIHMS1554664-supplement-Sup_DataSet_4.xlsx-GO_AD_FB-Unnamed_70
Genes (77): A2M, ADAM20, AHR, ALDOA, ANXA1, AP2A1, ARID1A, ARPC4, ATF5, AZGP1, BMP7, CCKBR, CLEC4G, CLEC5A, CNST, CTNNB1, DAPK3, DEFB4A, DNAL4, DRC4, ENAH, EOGT, GIT1, GPR149, H3C13, HM13, HMGA2, IFITM2, IKBKB, LEF1, LMBRD1, LPIN2, MAPK3, MT2A, MYH11, MYO1C, MZB1, NAPRT, NEK2, NFATC4, NGDN, NOX4, NSMCE1, OMD, P2RX1, PBX1, PIK3AP1, PPARG, PRKD1, PRMT5, RAB11FIP3, RELA, RLF, RNF6, RPP30, RYR2, SALL3, SARDH, SEC61B, SIX4, SMARCAL1, SMO, SNX5, SOX9, SPTBN4, SRF, SYCP3, TEX14, TFIP11, TGFB1, TMBIM6, TRAF2, TRAK1, TRIM5, TRPV4, XRCC6, YAP1

Column: NIHMS1554664-supplement-Sup_DataSet_4.xlsx-GO_AD_FB-Unnamed_71
Genes (76): ACD, ADAM30, ANXA11, AP4M1, ARL2BP, ASB2, CDAN1, CDK5R1, CENPU, CHAC1, CNR1, CNTF, CPSF4, CYP2D6, DCLK1, DDRGK1, DVL1, EFNA4, ELMO1, FOXA1, FOXN4, GPS2, GTF2B, H2AC20, HNF1A, HOXD9, HPX, IRF7, ITGB3, KIF2C, KPNB1, KRT84, LEF1, LPAR6, LTBR, MYBPC3, MYSM1, NF1, NRG1, OXT, PDE4D, PELI1, PIK3R2, PKDCC, PLA2G12A, POGLUT1, PPP1R15A, PRPF6, PTPRJ, RAB33B, RAPGEF4, RBBP5, RBPJ, RFWD3, ROBO2, RPA2, RPL19, RPL6, SAMHD1, SETMAR, SIN3A, SIX4, SLC25A23, SLC26A5, SLC50A1, SRC, STK3, TBC1D20, TIMM22, TRAF3, TRDMT1, TRIM36, TRPT1, TTLL1, UBE2N, YWHAH

Column: NIHMS1554664-supplement-Sup_DataSet_4.xlsx-GO_AD_FB-Unnamed_72
Genes (74): ACOD1, AMH, AMN, AP5Z1, ARG1, ARPC5, ASPSCR1, ATP6V1E1, AVIL, BMP7, CATSPER3, CDO1, CHMP4B, CRNKL1, CYP2C9, EFNA4-EFNA3, EIF2S2, ESR1, FEM1B, FOSB, FOXA1, FZD10, GCN1, GDAP1L1, GLYR1, H2AC21, HAVCR2, HIF1A, HMOX1, HOXD10, IFIT1, INSR, IRAK2, KIT, LEF1, LZTS2, MAPT, METTL21C, MGMT, MS4A3, MUCL1, NIN, NSUN4, NUP88, OXTR, PDCD6, PER1, PFN1, PITX3, PRUNE1, PTN, PTPA, PTPN22, PYCARD, QTRT2, RAB12, RAMP2, RGS14, RPP14, SEPTIN7, SIGLEC15, SLC11A2, SMARCC2, SPN, STT3B, SUV39H2, THAP5, TNNC1, TP53, TPX2, TRIP4, USP1, WASF2, YWHAG

Column: NIHMS1554664-supplement-Sup_DataSet_4.xlsx-GO_AD_FB-Unnamed_73
Genes (73): AGR2, ALDOA, ANKZF1, ANP32E, AOC3, AP1G1, ARPC2, ASCL1, AXIN1, BACE2, BECN1, BRK1, CD36, CENPH, CIT, CLGN, CRIPTO, CYP2C18, CYP2C8, DAG1, EPPIN, FOXP1, GIGYF2, GPR65, HOXD13, IFITM1, IL2RA, LCP1, LYN, MAVS, MLX, MORF4L1, MTRR, MYB, MYLK2, MYOD1, MZB1, NCAN, NCF1, NFKBIB, NPAS2, PARP1, PDCD1LG2, PDCD6, PDGFB, PIAS4, POLR2A, PPP1R16B, PPP1R3C, PXN, RAD23A, RAMP1, RNASEL, RNF40, RPN1, RPP38, S100A8, SAFB2, SHTN1, SLC2A14, SLC8A3, SNAP23, SPP1, SUFU, TCF12, THBS3, TPD52L1, TRIM8, USP47, VDR, YWHAE, YY1, ZC3H12A
